Source: Rummagene, which extracts columns of genes from supplementary tables. Genes are given as human symbols even where the study used another organism, and not in the table's order.

Genes (7): C2, C3, C4A, C5, C6, C7, C9
Column: IJPH-42-903.nxml--Unnamed_0
Caption: Tables 3 and **4**  Radiometric results obtained for corn samplesC1C2C3C4C5C6C7C8C9

Paper: PMC4441923
